Paper: PMC6662966
Gene lists read by software from the paper's tables and supplementary files (Rummagene). Names were converted to human gene symbols, whatever the organism studied; row order is not kept.

Column: fj.201802213RR.nxml--Clinically_relevant_targets
Caption: in 2 independent HCC datasets [GSE14520 microarray and The Cancer Genome Atlas (TCGA) RNA-seq, **Table 1**]  Clinically relevant targets identified from the CRISPR cell growth screenSNU449NCAPGCCNA2AURKAMAD2L1KIF23BUB1BOIP5PRIM1CDC7ANXA2SNRPBZNF320MRPS23
Genes (13): AURKA, CDC7, MAD2L1, BUB1B, MRPS23, ANXA2, KIF23, NCAPG, PRIM1, SNRPB, ZNF320, OIP5, CCNA2
